Paper: PMC6601211
Gene lists read by software from the paper's tables and supplementary files (Rummagene). Names were converted to human gene symbols, whatever the organism studied; row order is not kept.

Column: 144877_1_supp_323408_pqssjg.xlsx-Supplemental_Table_4-Unnamed_13
Caption: Supporting Information
Genes (5): BOLA2B, CALM2, H3C14, H4C2, SMN2

Column: 144877_1_supp_323408_pqssjg.xlsx-Supplemental_Table_8-Unnamed_2
Caption: Supporting Information
Genes (361): AARS1, AARSD1, ABHD10, ACAD9, ACADSB, ACAT1, ACOT13, ACOX1, ACOX3, ACP3, ACSL4, ACTN4, ADAMTS1, ADARB1, ADIRF, ADRM1, AFAP1, AK3, AKR1D1, ALCAM, ALDH1A1, ALDH2, ALPL, ANTXR1, ANXA4, AOX1, APCDD1L, ARHGAP35, ASH1L, ASL, ASNS, ASPA, ASPH, ASS1, ATP2B1, ATP5F1D, ATP5MK, B3GLCT, BASP1, BET1L, BGN, BIN1, C1QBP, C1R, CACNA2D1, CALD1, CAMK1, CAP2, CAST, CAT, CBS, CCPG1, CD46, CD55, CD82, CDS2, CERS2, CES1, CHCHD2, CHLSN, CHMP4A, CISD1, CLEC2B, COG6, COL12A1, COL15A1, COL1A1, COL1A2, COL5A1, COL6A1, COL7A1, COLEC10, COPS7B, COXFA4, CRIP2, CST3, CTHRC1, CTIF, CTNNB1, CUL4B, CUTA, CYB5B, CYP2S1, DARS2, DBN1, DDR2, DHRS7, DLST, DNAJB4, DNAJC10, DNPEP, DNPH1, EBF2, EBNA1BP2, ECH1, ECI2, ECM1, ENAH, ENDOD1, ENPP1, EPHX1, ERO1A, EXTL2, EYA4, FAF1, FAH, FAHD2A, FAM50A, FARP1, FBL, FGF2, FHL2, FHL3, FKBP1A, FKBP5, FLOT1, FLOT2, FNDC3A, FTH1, FTL, G6PD, GBE1, GBF1, GBP1, GBP2, GCLC, GFPT2, GGCT, GGT5, GK2, GLIPR2, GLT8D1, GLUD1, GNPDA1, GOT2, GPRC5A, GPX1, GRN, GSR, GSTM3, GTF2E2, GUSB, H1-0, HACD3, HADHB, HDHD5, HERC4, HGF, HIBADH, HMBS, HMGB1, HMGB2, HNRNPA0, HNRNPC, HP1BP3, HS1BP3, HSD11B1, HSDL2, HSPA2, HSPD1, HTATIP2, HTRA2, IDH1, IDH2, IDH3A, IDH3B, IDH3G, IGFBP7, IL13RA2, IL33, ITGB6, IVD, KHDRBS1, KPNA3, KRR1, KRT18, KYNU, LAMB2, LAMC1, LBR, LMAN2L, LMCD1, LMNA, LOXL2, LOXL3, LPCAT1, LRRC17, LRRC8A, LXN, LYAR, MAK16, MARCKS, MCFD2, METAP1, MGAT2, MGMT, MGST1, MPRIP, MRPL4, MRPS27, MRPS5, MRRF, MT1X, MTA1, MTCH2, MYO6, NAGK, NAMPT, NAPRT, NBAS, NDUFS4, NDUFV2, NECTIN2, NEGR1, NES, NEU1, NEXN, NIP7, NNMT, NPC1, NPM1, NPTN, NQO1, NRG1, NT5DC1, NT5E, NTPCR, NUCKS1, NUP50, NUP62, NXN, OTULINL, P4HA2, P4HA3, PAK2, PDAP1, PDZD11, PGD, PHB2, PHGDH, PIR, PKD2, PKN1, PLAUR, PLCG1, PLOD2, PLPP1, PNPT1, POGLUT2, PON2, PPM1A, PPP1R2, PPP1R9B, PPP2R1B, PPP2R5A, PPP3R1, PRDX3, PRKACB, PRPS2, PRRX2, PSAT1, PSMB7, PSPH, PTGES2, PTGS1, PUS1, PYCR1, QNG1, RAB27A, RAC2, RBBP9, RECK, RIC8A, RRS1, RTN1, S100A16, S100A4, SAMHD1, SCARB2, SDCBP, SEC61G, SELENOM, SEPTIN6, SERPINB1, SERPINB2, SF3B5, SH3BP1, SH3GLB1, SIAE, SLC12A2, SLC16A3, SLC1A4, SLC25A13, SLC25A15, SLC25A24, SLC25A6, SLC30A1, SLC4A4, SLC75A1, SNAP25, SNRNP27, SNTB1, SNX9, SOD1, SPARC, SPECC1L, SPRYD4, SPTLC2, SRI, SRSF5, SRSF7, STAT1, STAT3, STAT5B, STK24, STK38, STOM, SUB1, SYNGR1, TAGLN, TALDO1, TAPBPL, TBC1D8B, TES, TFAM, TFG, TFPI2, TGM2, THY1, TIMM13, TIMM9, TIMP1, TMOD1, TMT1A, TOMM5, TPM2, TPMT, TRIM25, TRMT10C, TRPV2, TSFM, TTYH3, TUBA1C, TUBA4A, TXN, TXN2, TXNRD1, TXNRD2, TYMP, UACA, UBA6, UBE2S, UQCC2, UQCRB, UQCRC2, UQCRH, VASP, VDAC1, VPS13C, ZC3HAV1L, ZYX

Column: 144877_1_supp_323408_pqssjg.xlsx-Supplemental_Table_9-Unnamed_3
Caption: Supporting Information
Genes (133): ABCF1, ABLIM1, ANKLE2, ANKRD17, ARFGAP1, ARHGAP12, ARHGAP31, ARHGEF11, ARID1A, ARMCX3, ATXN2, ATXN2L, BABAM1, BCL9L, BCLAF1, BOD1L1, BUD13, C1orf35, CAMSAP1, CAP1, CBARP, CCDC86, CCNYL1, CDK13, CHAMP1, CHD4, CHD8, CIC, CLIP1, CNP, CTNND1, CYBRD1, DBNL, DTL, EEF2K, EIF3B, EIF5B, ELF1, EXOC7, F11R, FARP2, FLNB, FOXK1, FOXK2, FRMD6, GPATCH8, HARS2, HJURP, HNRNPA1, HNRNPM, HTT, IRF2BP2, IWS1, JCAD, KAT5, KCTD12, KDM1A, KIF22, KMT2B, KMT2C, KNTC1, LATS2, LIG1, LRRC41, MAP1B, MAPK6, MATR3, MKI67, MYO9B, NAP1L4, NCOA5, NCOR1, NFIC, NUP214, NUP93, OXR1, PABPC1, PAK2, PAK6, PALLD, PARN, PARVA, PBXIP1, PDCL, PGRMC2, PHRF1, PLEC, POLA2, POM121C, PPFIBP1, PPP3CB, PRP4K, RABEP1, RALGAPA1, RBM14, RBM39, RETREG3, RPL34, RTN4, SAMD11, SCAF1, SEPTIN9, SF3B1, SH3BP1, SHANK2, SLC23A2, SMARCA2, SMG1, SPTBN1, SRRM1, SRRM2, TAF15, TCOF1, TEAD3, TLE3, TNS1, TPD52L2, TRA2B, UBE4B, URI1, VPS13D, VPS37A, WDHD1, WIPF2, XPR1, YBX3, ZC3HC1, ZFPM1, ZNF148, ZNF185, ZNF592, ZNF750, ZRANB2
